Paper: PMC9751702
Gene lists read by software from the paper's tables and supplementary files (Rummagene). Names were converted to human gene symbols, whatever the organism studied; row order is not kept.

Column: Table1.XLSX-Sheet1-Gene_marker
Caption: Click here for additional data file
Genes (53): HLA-DQB1, CD8A, CCR3, VSIG4, CD3E, FOXP3, IL17A, CCR10, CCR8, STAT6, STAT3, CD7, CD68, TGFBR2, IRF4, AHR, IL10, CCL2, MRC1, CD2, XCL1, HLA-DPA1, HLA-G, MS4A4A, IRF5, CD80, BCL6, STAT5A, CXCR5, CD19, ICOS, IL21, CD163, IL13, MPO, HLA-DPB1, LAG3, HLA-DRA, STAT1, CD38, STAT4, CD79A, CD8B, STAT5B, GZMB, CCR7, IL12RB2, CTLA4, NOS2, CD14, ARG1, CD86, CD3D
